Paper: PMC10978599
Source: Rummagene, which extracts columns of genes from supplementary tables. Genes are given as human symbols even where the study used another organism, and not in the table's order.

Column: Table3.XLSX-Total_spectrum_count-Alternate_ID
Genes (966): ABCD3, ABCF1, ABI3BP, ACADVL, ACIN1, ACLY, ACTB, ACTL6A, ACTN1, ACTR1A, ACTR2, ACTR3, ADAM12, ADAMTS1, ADAMTS4, ADAMTS5, ADAMTSL1, ADAMTSL4, ADH5, AEBP1, AFP, AHNAK, AHNAK2, AHSG, AIMP1, AIMP2, AK1, AKR1A1, AKR1B1, ALB, ALDH18A1, ALDH7A1, ALDOA, ALPL, ALYREF, AMY1A, ANGPTL2, ANPEP, ANTXR1, ANXA1, ANXA2, ANXA5, ANXA6, AP2A1, AP2B1, AP2M1, AP3B1, AP3D1, APMAP, APOBEC3C, APPL2, ARCN1, ARF4, ARHGDIA, ARL8B, ARPC1B, ARPC2, ARPC4, ARPC5, ASPH, ASS1, ATAD3B, ATL3, ATP1A1, ATP2A2, ATP2B4, ATP2C1, ATP5F1A, ATP5F1B, ATP5F1C, ATP5MF, ATP5MG, ATP5MK, ATP5PB, ATP5PO, ATP6V0A1, ATP6V0D1, ATP6V1A, ATP6V1B2, B4GALT5, BAG2, BANF1, BASP1, BAZ1B, BCAP31, BGN, BSG, BST1, C3, C4A, CACNA2D1, CAD, CALD1, CALR, CALU, CAMK2D, CAND1, CANX, CAP1, CAPN1, CAPN2, CAPNS1, CAPRIN1, CAPZA1, CAPZA2, CAPZB, CARD19, CAV1, CAVIN1, CAVIN2, CAVIN3, CBR1, CBX3, CCDC80, CCN1, CCN2, CCT2, CCT3, CCT4, CCT5, CCT6A, CCT7, CCT8, CD109, CD14, CD248, CD44, CD55, CD59, CD63, CD81, CDC42, CDC42BPB, CDH13, CEMIP, CFL1, CHAMP1, CHCHD3, CHD4, CHTOP, CKAP4, CKAP5, CLEC3B, CLIC1, CLIC4, CLTA, CLTC, CLU, CMAS, CNN2, CNN3, CNOT12, CNP, COL11A1, COL12A1, COL14A1, COL16A1, COL18A1, COL1A1, COL1A2, COL2A1, COL3A1, COL4A1, COL4A2, COL5A1, COL5A2, COL5A3, COL6A1, COL6A2, COL6A3, COL8A1, COL8A2, COLEC12, COLGALT1, COMT, COPA, COPB1, COPB2, COPE, COPG1, CORO1B, CORO1C, CPNE3, CPT1A, CPXM2, CPZ, CRISPLD2, CRTAP, CS, CSPG4, CSTB, CTHRC1, CTNNA1, CTNNB1, CTNND1, CTSB, CTSD, CTSK, CTTN, CUL4B, CYB5R1, CYB5R3, CYFIP1, DARS1, DBN1, DBNL, DCN, DCTN1, DCTN2, DDB1, DDOST, DDX1, DDX17, DDX18, DDX21, DDX27, DDX39B, DDX3X, DDX5, DDX6, DEK, DHCR7, DHX9, DKC1, DLAT, DLD, DLST, DNAJC10, DNASE1L1, DOCK7, DPP4, DPT, DPYSL2, DPYSL3, DSP, DST, DSTN, DYNC1H1, DYNC1I2, DYNC1LI1, DYNLL1, EBNA1BP2, ECM1, EDIL3, EEA1, EEF1D, EEF1E1, EEF1G, EEF2, EFEMP1, EFEMP2, EFTUD2, EHD1, EHD2, EHD4, EIF2AK2, EIF2S1, EIF2S2, EIF2S3, EIF3A, EIF3I, EIF3L, EIF3M, EIF4A1, EIF4A3, EIF4G1, EIF5A, EIF5B, EIF6, ELN, EMD, EMILIN1, EMILIN2, ENO1, EPRS1, ERLIN1, ERLIN2, ERP29, ESYT1, ESYT2, EWSR1, EXOC1, F2, FAM114A1, FAM120A, FAP, FARP1, FASN, FAT1, FAU, FBL, FBLN1, FBLN2, FBN1, FBN2, FGB, FGF2, FHL1, FHL2, FKBP10, FKBP1A, FKBP9, FLII, FLNA, FLNB, FLNC, FLOT1, FLOT2, FMOD, FN1, FNDC3B, FSCN1, FTL, FTSJ3, FYTTD1, G3BP1, G6PD, GANAB, GAPDH, GART, GAS1, GBE1, GC, GCN1, GDF15, GET3, GFPT1, GJA1, GLG1, GLIPR2, GLS, GLUD1, GLYR1, GNA11, GNAI2, GNB1, GNB2, GNB4, GNG12, GNL3, GOLGA2, GOLGB1, GOLIM4, GOLT1B, GPC1, GPX8, GREM1, GREM2, GSN, GSTM3, GSTP1, GTF2I, GTPBP4, GYG1, H1-0, H1-10, H1-2, H1-5, H2AC11, H2BC14, H3C1, H4C1, HADHA, HADHB, HAPLN1, HBA1, HDAC2, HDLBP, HEXB, HHIPL2, HLA-A, HLA-B, HMCN1, HMGA1, HMGB1, HMGN1, HMGN2, HMGN4, HNRNPA0, HNRNPA1, HNRNPA2B1, HNRNPA3, HNRNPAB, HNRNPC, HNRNPD, HNRNPDL, HNRNPF, HNRNPH1, HNRNPH3, HNRNPK, HNRNPL, HNRNPM, HNRNPR, HNRNPU, HNRNPUL1, HNRNPUL2, HP1BP3, HSD17B12, HSD17B4, HSP90AA1, HSP90AB1, HSP90B1, HSPA1A, HSPA4, HSPA5, HSPA8, HSPA9, HSPB1, HSPD1, HSPG2, HTRA1, HTRA3, HYOU1, IARS1, IDH1, IDH2, IFI16, IGF2, IGF2BP2, IGFBP5, IGFBP7, IKBIP, ILF2, ILF3, ILK, IMMT, IMPDH2, INF2, IPO5, IQGAP1, ISLR, ITGA11, ITGAV, ITGB1, ITGB5, ITIH1, ITIH2, ITIH3, ITPR3, JUP, KANK2, KIF5B, KLC1, KPNB1, KRT1, KRT10, KRT9, KTN1, LACTB, LAMA4, LAMB1, LAMC1, LAMP1, LAMP2, LAMTOR1, LARS1, LDHA, LEMD2, LGALS1, LGALS3, LGALS7, LGALS8, LIMA1, LMAN1, LMAN2, LMNA, LMNB1, LMNB2, LMO7, LOX, LOXL1, LOXL2, LOXL4, LRP1, LRPPRC, LRRC59, LTBP1, LTBP2, LUM, LUZP1, LYNX1, MACROH2A1, MACROH2A2, MAGOH, MAMDC2, MAP1A, MAP1B, MAP4, MAP7D1, MARCKS, MATN2, MATR3, MBOAT7, MDK, MECP2, MEGF6, MFAP2, MFAP5, MFGE8, MGST1, MGST3, MICAL2, MKI67, MME, MMP1, MMP14, MMP2, MOGS, MOXD1, MPRIP, MRC2, MRPS21, MSN, MT-CO2, MTA2, MTCH2, MTDH, MTHFD1, MVK, MVP, MXRA5, MYADM, MYBBP1A, MYH9, MYL12A, MYL6, MYLK, MYO1B, MYO1C, MYO1D, MYO1E, MYO5A, MYO6, MYOF, NAA15, NAP1L1, NARS1, NCLN, NDUFA10, NDUFA6, NDUFA9, NDUFS1, NDUFS3, NDUFS7, NEK7, NES, NEXN, NFIX, NID1, NID2, NIFK, NME2, NNT, NONO, NOP16, NOP2, NOP56, NOP58, NPM1, NQO1, NRP1, NT5E, NTM, NTPCR, NUCLEOLIN, NUMA1, OAT, OGDH, P3H1, P4HA1, P4HA2, P4HB, PA2G4, PABPC1, PAICS, PALM2AKAP2, PAPSS2, PARP1, PARP4, PCBP1, PCBP2, PCOLCE, PCYOX1, PDCD6IP, PDGFRB, PDHA1, PDHB, PDIA3, PDIA4, PDIA6, PDLIM5, PDS5B, PES1, PFKP, PFN1, PGAM1, PGK1, PGRMC1, PGRMC2, PHB1, PHB2, PHGDH, PHIP, PI16, PKM, PLAUR, PLEC, PLG, PLIN3, PLOD1, PLOD2, PLOD3, PLPP3, PLS3, PML, PNN, PODN, POLDIP3, POLR2A, POLR2B, POSTN, PPFIBP1, PPIA, PPIB, PPP1CB, PPP1R12A, PPP1R9B, PPP2R1A, PRDX1, PRDX4, PRDX5, PRDX6, PRELP, PRKAR2A, PRKCSH, PRKDC, PRKRA, PRNP, PRPF19, PRPF6, PRPF8, PRPS1, PRRX1, PRSS1, PRSS23, PSIP1, PSMA2, PSMA3, PSMA4, PSMA5, PSMA6, PSMA7, PSMB1, PSMB5, PSMC1, PSMC2, PSMC3, PSMC5, PSMC6, PSMD1, PSMD11, PSMD12, PSMD13, PSMD2, PSMD3, PSMD4, PSMD6, PSMD7, PTBP1, PTK7, PTX3, PURA, PXDN, PYCR1, PYGL, PZP, RAB11B, RAB14, RAB1A, RAB2A, RAB35, RAB5A, RAB5C, RAB6A, RAB7A, RAC1, RACGAP1, RACK1, RAD21, RAI14, RALA, RALY, RAN, RAP1B, RARS1, RBBP4, RBM14, RBM3, RBMX, RCC1, RCN1, RDH11, RECK, RECQL, RFTN1, RHOA, RNF213, RNH1, RNPS1, RPF2, RPL10, RPL10A, RPL11, RPL12, RPL13, RPL13A, RPL14, RPL15, RPL17, RPL18, RPL18A, RPL19, RPL21, RPL22, RPL23, RPL23A, RPL24, RPL26, RPL27, RPL27A, RPL28, RPL3, RPL30, RPL31, RPL32, RPL34, RPL35, RPL35A, RPL36, RPL36AL, RPL37A, RPL38, RPL4, RPL5, RPL6, RPL7, RPL7A, RPL7L1, RPL8, RPL9, RPLP0, RPLP2, RPN1, RPN2, RPS10, RPS11, RPS12, RPS13, RPS14, RPS15, RPS15A, RPS16, RPS17, RPS18, RPS19, RPS2, RPS20, RPS23, RPS24, RPS25, RPS26, RPS27A, RPS27L, RPS29, RPS3, RPS3A, RPS4X, RPS5, RPS6, RPS7, RPS8, RPS9, RPSA, RRAS, RRAS2, RRBP1, RSF1, RSL1D1, RTCB, RTN4, RTRAF, RUVBL1, RUVBL2, S100A4, SACM1L, SAFB, SAMM50, SCARB2, SCFD1, SCIN, SCUBE3, SEC13, SEC22B, SEC23A, SEC31A, SEC61A1, SEC61B, SEC63, SEMA7A, SERPINA7, SERPINE1, SERPINE2, SERPINF1, SERPINH1, SF3B1, SF3B2, SFPQ, SFXN3, SHMT2, SLC25A1, SLC25A11, SLC25A12, SLC25A3, SLC25A6, SLIT3, SMARCA5, SMARCC2, SMC1A, SMC3, SND1, SNRNP200, SNRPA1, SNRPB, SNRPD1, SNRPD3, SNRPF, SNTB2, SNU13, SNX3, SNX6, SNX9, SPATS2L, SPTAN1, SPTBN1, SQOR, SQSTM1, SRM, SRP14, SRP68, SRP72, SRP9, SRPRA, SRPRB, SRPX, SRPX2, SRRM2, SRSF10, SSBP1, SSC5D, SSR1, SSR4, SSRP1, STAT1, STAU1, STOM, STT3A, STT3B, SULF1, SULF2, SUN1, SUN2, SUPT16H, SURF4, SVIL, SYNCRIP, SYNPO2, TAGLN, TAGLN2, TALDO1, TARDBP, TBL2, TCIRG1, TCP1, TECR, TFAM, TFPI2, TFRC, TGFB1I1, TGFBI, TGM2, THBS1, THBS2, THRAP3, THSD4, THY1, TIMP3, TINAGL1, TKT, TLN1, TMCO1, TMED10, TMED3, TMED4, TMED7, TMED9, TMEM33, TMEM43, TMOD3, TMPO, TNC, TNPO1, TNXB, TOP1, TOP2A, TOP2B, TOR1AIP1, TP53BP1, TPI1, TPM1, TPM2, TPP1, TRAM1, TRIM28, TUBA1A, TUBB, TUFM, TXNDC5, UACA, UBA1, UBAP2L, UBTF, UFL1, UGDH, UGGT1, UGP2, UHRF1, UPF1, UQCRC1, UQCRC2, USO1, UTRN, VAMP3, VAPA, VARS1, VAT1, VCAN, VCL, VCP, VDAC1, VDAC2, VDAC3, VIM, VKORC1, VPS35, VTN, WDR1, WDR5, WNT5A, XPC, XPO1, XRCC5, XRCC6, YBX1, YES1, YWHAZ, ZC3HAV1

Column: Table4.XLSX-PLF_UV_targets-Protein
Genes (19): AEBP1, CD44, COL1A2, COL5A1, COL5A2, DCN, GAPDH, GREM1, LMNA, LOXL2, MXRA5, MYL6, MYO1D, PDIA3, RPL10A, RPL30, RPL6, RPS18, VCAN
